Gene lists read by software from the paper's tables and supplementary files (Rummagene). Names were converted to human gene symbols, whatever the organism studied; row order is not kept.

Genes (87): ABCA2, ADAD2, ADAMTS7, ADAMTSL5, ADCY1, ADRA2B, ARHGAP33, ART3, BBS1, BCL6B, BOK, CBLC, CBX2, CHRM3, CHRNA4, CLN6, COL2A1, CRYBB3, CRYGC, CYTH3, EMX1, ENDOV, EXOG, FOXK1, FREM2, GABRG2, H1-7, HRH3, HTR2C, IQCN, KCNQ4, KLHDC10, KLHDC4, KLK13, KLK4, KREMEN1, LINGO2, LTBP3, LTBR, LZTS1, MAPK8IP3, MGAT3, MYO7B, NACC1, NANOS3, NEU2, NPAS4, NUTM2F, OBSL1, ODAM, OSBPL10, OXGR1, PDE4A, PLAAT2, PPP1R12C, PRR4, RBM17, RGS6, RNF151, RNF207, ROPN1, SHC4, SIK1, SLC27A5, SLC5A8, SNTB2, SOSTDC1, SOX8, SP8, SPATA3, SSTR3, ST14, SUSD3, TAL1, TCF3, TMEM132A, TMEM200C, TRAF7, TRIM2, TSSK6, TTC23, WNT8B, ZDHHC1, ZNF696, ZNF707, ZNF777, ZSCAN5A
Column: 41398_2019_639_MOESM1_ESM.docx-1-Gene
Caption: an independent cohort, the Collaborative Study on the Genetics of Alcoholism data (COGA; see **Supplementary Information**)  Supplemental materials

Paper: PMC6861240
